Paper: PMC5915032
Gene lists read by software from the paper's tables and supplementary files (Rummagene). Names were converted to human gene symbols, whatever the organism studied; row order is not kept.

Column: kaup-14-03-1415189.nxml--Gene_Symbol
Caption: of biology, resulting in a wider spectrum of annotations. An example is shown in **Table 1**  Sample output of manual GO curation of a scientific articleBiological processPIP4K2APIP4K2BMTMR3PIKFYVEPIP4K2CZFYVE1Molecular functionWIPI2Cellular componentING2
Genes (8): ING2, MTMR3, PIKFYVE, PIP4K2A, PIP4K2B, PIP4K2C, WIPI2, ZFYVE1
